Gene lists read by software from the paper's tables and supplementary files (Rummagene). Names were converted to human gene symbols, whatever the organism studied; row order is not kept.

Genes (8): ACSL4, ALOX5, DHODH, DRD2, GPX4, HMGCR, LOX, SLC7A11
Column: jtim-13-6-jtim-2025-0093.nxml-Table_1-Target

Paper: PMC12721368
